Gene lists read by software from the paper's tables and supplementary files (Rummagene). Names were converted to human gene symbols, whatever the organism studied; row order is not kept.

Genes (11): COMT, CYP17A1, CYP19A1, CYP1A1, CYP1B1, CYP3A4, ESR1, HSD17B3, HSD3B1, PGR, SRD5A2
Column: v1.xml-Table_2-Gene

Genes (10): COMT, CYP17A1, CYP19A1, CYP1A1, CYP1B1, CYP3A4, ESR1, HSD17B3, HSD3B1, SRD5A2
Column: v1.xml-Table_3-Unnamed_0

Paper: PMC2860373
